Gene lists read by software from the paper's tables and supplementary files (Rummagene). Names were converted to human gene symbols, whatever the organism studied; row order is not kept.

Genes (11): MT-CO2, MT-CO1, MT-ND5, MT-ND4L, MT-ND4, MT-CO3, MT-ND1, MT-CYB, MT-ATP6, MT-ND6, MT-ND2
Column: 1756-8722-6-24.nxml--mtDNA_genes
Caption: mtDNA, with a frequency (% mutations per gene) varying from 0.02 - 1.6% (Table **3**)  Mutation rates in mtDNA genes of AHM patients(rCRS)D-LoopMT-RNR1MT-RNR2MT-ND1MT-ND2MT-CO1MT-CO2MT-ATP6MT-CO3MT-TRMT-ND4LMT-ND4MT-TS2MT-TL2MT-ND5MT-ND6MT-CYBMT-TTTotal

Paper: PMC3765497
